Paper: PMC7675056
Source: Rummagene, which extracts columns of genes from supplementary tables. Genes are given as human symbols even where the study used another organism, and not in the table's order.

Column: ADVS-7-2002015.nxml--Target_s
Caption: et al. reported that over 30% of primary GBMs change their subtypes upon recurrence,[ 3**1**]  The regulatory molecules/pathways involved in MES transition of GBMSmad2, PDK1/c‐JUN, NF‐κBNF‐κBβ‐cateninDNA sequenceTGIF2ZEB1ZEB1, ZEB2FZD7CTSBTRIM44KPNA4AEG1HMGA2Apaf‐1, PTEN, E‐cadYB1miR‐21, miR‐91MES genes
Genes (9): MTDH, TGIF2, HMGA2, KPNA4, CTSB, FZD7, YBX1, TRIM44, ZEB1
